Paper: PMC10313114
Gene lists read by software from the paper's tables and supplementary files (Rummagene). Names were converted to human gene symbols, whatever the organism studied; row order is not kept.

Column: Table_2.docx-0-Gene
Caption: with BM and without BM through the target next-generation sequencing of 618 genes ( **Table S2**)  Click here for additional data file
Genes (103): ARID1A, NUF2, PTPRS, BRCA1, BAX, NOTCH1, H3-3A, AMER1, GNA11, IFNGR1, H3C7, INPP4B, MCL1, HDAC4, ERBB4, NSD3, BCL2L11, EPHA3, H2BC5, YAP1, EED, FYN, CDK12, ETV5, SNCAIP, SESN1, CDKN2B, BTK, NAT1, DIRAS3, CTNNA1, KMT2D, GPS2, IKZF1, DNMT3B, HRAS, FOXA2, RET, KIT, CARM1, EIF4E, STAT5B, PPARG, RAD50, AIP, IRS2, CRLF2, PDPK1, PRKCI, CD79B, EZH2, FLCN, WT1, PIK3R2, MLH3, TNF, MYC, UPF1, CDK8, FANCC, SOX9, H3C13, BIRC5, MAP3K14, TP53, RPS6KB2, GATA4, NF1, SDHAF2, MSI1, CHD3, MEF2B, ATM, PMAIP1, ABL1, FANCL, PRDM1, PIK3C3, FGF6, KDM5A, PTCH2, SLX4, SMARCB1, SRC, CYSLTR2, SYK, TSC1, TCF3, RUNX1, NRG1, ERF, MALT1, PALB2, RASSF8, SH2D1A, LMO1, AXIN2, CCND3, TFE3, PBRM1, RNF43, RAD54L, FGF10

Column: Table_2.docx-0-Gene_1
Caption: with BM and without BM through the target next-generation sequencing of 618 genes ( **Table S2**)  Click here for additional data file
Genes (103): SPEN, INPPL1, ATR, HDAC6, GNA13, NOTCH2, VEGFA, ETV6, TCF7L2, ERG, PMS1, RPTOR, H3C8, PEG3, BUB1, MPL, MDC1, KMT5A, MEN1, NAT2, TNFAIP3, BBC3, H3-4, GATA6, RAF1, PTEN, JAK1, PRKN, MYCL, GABRA6, KLF4, PRDM14, CDC25C, ABL2, DAXX, AKT1, BLCAP, MAP2K1, BRCA2, SMARCD1, CDK9, RAD51, ARID1B, CDKN2C, HSD3B1, FANCD2, STK11, ABRAXAS1, FANCM, SRSF2, NSD1, AXL, RUNX1T1, PRKD1, FGF14, CHD4, WWTR1, CSDE1, SESN2, FGFR1, GRB2, PTPRT, TSC2, IGF1, NF2, DIS3, KDM5C, TP53BP1, SDHB, RHBDF2, CASP8, BCL2L2, SOCS1, MSI2, PIK3CA, CCNE1, SHH, LRP1B, EGF, ELF3, TFEB, MAP4K1, H3C1, PDCD1, ANKRD11, ERCC1, CTNNB1, ROCK1, CCN6, H3-3B, TAF1, SMAD2, PIK3R3, DOT1L, YES1, RB1, IL10, FLT1, EPHA5, NUP93, FOXL2, PPM1D, CDK2

Column: Table_2.docx-0-Gene_2
Caption: with BM and without BM through the target next-generation sequencing of 618 genes ( **Table S2**)  Click here for additional data file
Genes (103): CSF1R, CEBPA, EWSR1, HDAC8, PMS2, FANCE, NTHL1, MST1, FGF19, TENT5C, ERCC2, XIAP, MYCN, PTK2, EGFL7, GALNT12, PDCD1LG2, TNFRSF14, PRKDC, IL7R, PREX2, APC, SMO, ATRX, NBN, H3C10, DROSHA, H3-5, TEK, SDHC, GREM1, NFE2L2, NOTCH3, SMAD3, CBFB, CDK4, BRD3, BLK, DIS3L2, BCL10, RRAGC, RBM10, CD274, CUL3, MDH2, WNT1, IGF1R, SOS1, GNAQ, MAP2K2, INSR, EPHA7, KLHL6, GEN1, ARID2, FAS, RUNX2, SPINK1, H3C2, BCL6, TP63, ACVR1, CDC42, EMSY, AKT2, TGFBR1, CHEK1, JAK2, MRE11, KNSTRN, BUB1B, LRRK2, RAD51B, RAB35, ROS1, RARA, MET, ZBTB2, CDKN1A, TAP1, TSHR, ICOSLG, PARP1, STAG2, HLA-A, PIM1, KDM6A, OPRM1, WHR1, FGFR2, FLT3, RHEB, SESN3, MAPK1, PPP2R1A, FOXO1, SHOC2, ERRFI1, PIK3CB, VEGFB, DCUN1D1, PGR, B2M

Column: Table_2.docx-0-Gene_3
Caption: with BM and without BM through the target next-generation sequencing of 618 genes ( **Table S2**)  Click here for additional data file
Genes (103): CCNQ, TAP2, TPX2, FANCF, SMAD4, SMYD3, KDR, VHL, BUB3, ARID5B, SPOP, TGFBR2, ID3, AKT3, KRAS, RECQL, EGFR, ACVR1B, DUSP4, CDC73, ESR1, SOX10, PIK3CD, HDAC1, MAP2K4, RXRA, PDGFRA, PTP4A1, CSF3R, BCL11A, PHOX2B, IGF2, CDKN1B, KMT2A, CXCL8, EP300, PAK1, EPHB1, RHOA, XPA, HGF, RAC1, PRKAR1A, BRD4, GID4, SETD2, JAK3, FGFR3, CENPA, GRIN2A, PRRT2, PPP2R2A, MSH2, SHQ1, EXT1, H3C3, SDHD, MAPK3, AURKA, BLM, BCOR, ZFHX3, STK40, PLCG2, NCOA3, TNFSF11, FLT4, IRF2, ERCC3, CHEK2, MDM2, H3C11, NFKBIA, RPS6KA1, AR, MST1R, RRAS, INHA, CD276, TUBB, FAT1, PNRC1, TERT, MGA, CDK5, NOTCH4, BABAM1, FGF23, PARP2, MYD88, NTRK1, FOXP1, CBL, STAT3, DDB2, RARB, HLA-B, GNAS, GATA1, DNAJB1, LYN, WNT5A, RAD51C

Column: Table_2.docx-0-Gene_4
Caption: with BM and without BM through the target next-generation sequencing of 618 genes ( **Table S2**)  Click here for additional data file
Genes (103): RAD51D, TMEM127, RPS6KA4, NTRK2, BMPR1A, ZNF217, BRIP1, GOPC, PIK3CG, KEAP1, HNF1A, BAP1, SUFU, RRAS2, IRF4, CCND1, RAC2, PIK3C2B, KMT2B, NKX2-1, IDH1, CD74, NPM1, MAP3K1, EPAS1, MYO1B, BCORL1, GLI1, GRM3, DDR2, EXT2, ASXL1, AURKB, PPP4R2, SLC16A7, TBX3, PARP3, NCOR1, IGF2R, ARAF, PAK3, FANCA, H3C12, SNAI1, CDH1, HDAC2, FOLR3, MITF, RYBP, PTPN11, CIC, LATS1, HIF1A, MSH3, FGFR4, WNT6, FRS2, ERBB2, RASA1, ADGRA2, BCL2, MDM4, MTOR, CHD1, JUN, TWIST1, ALK, ETV1, TOP1, STAT4, SOX17, TRAF2, SMARCA1, EIF1AX, CXCR4, CALR, RICTOR, PDGFRB, WEE1, INHBA, CDKN1C, FANCG, LZTR1, CDK6, XPO1, PLK1, E2F1, PRKCE, FGF3, SERPINB3, PRSS8, MAPKAP1, POLD1, DNMT1, RECQL4, GATA2, CTCF, FAT4, SPRED1, ERCC4, SF3B1, TET1, H3C4

Column: Table_2.docx-0-Gene_5
Caption: with BM and without BM through the target next-generation sequencing of 618 genes ( **Table S2**)  Click here for additional data file
Genes (103): FGF4, KAT6A, CDKN2A, ERBB3, RAD21, MUTYH, BTG1, RIT1, E2F3, NEGR1, PTPRD, MED12, PIK3C2G, PRKCG, WRN, BRAF, IKBKE, TRAF7, FOXA1, PTCH1, IDH2, LATS2, MAP3K13, IRS1, SNAI2, BIRC3, NRAS, H3C6, GPC3, MAGI2, CD79A, NSD2, GATA3, GLI2, ALOX12B, SDHA, GSK3B, HDAC3, EPCAM, SMARCA4, DICER1, INPP4A, EIF4A2, FBXW7, PLK2, ARFRP1, SH2B3, FANCI, CCND2, ZNF703, BARD1, PAX5, PAK5, TET2, EZH1, RTEL1, POLE, MAX, U2AF1, NTRK3, FH, CYLD, HOXB13, H1-2, CDK7, SERPINB4, RAD52, DNMT3A, CDK1, ASXL2, CREBBP, FANCB, SPTA1, MYOD1, NKX3-1, CARD11, STAT5A, ETV4, PPP6C, AXIN1, FUBP1, TOP2A, RPS6KB1, PIK3R1, MSH6, TMPRSS2, SLIT2, MLH1, SUZ12, H3C14, ERCC5, SOX2, PDK1, ELOC, XRCC2, KEL, CHD2, RASSF1, REL, KMT2C, CTLA4, BCL2L1, AGO2

Column: Table_4.docx-0-Gene; Table_4.docx-0-No_samples_with_one_or_more_mutations
Caption: Cancer Genomics (http://cbioportal.org). The details of the mutated genes of MSKCC are shown in **Table S4**  Click here for additional data file
Genes (39): EP300, PBRM1, MGA, SOX2, EIF4A2, ROS1, NF1, SOX9, FGFR2, KMT2D, GRIN2A, EPHA5, TBX3, PTPRD, H3C6, PRDM1, STK11, FBXW7, RHOA, EPHA7, RECQL4, FGFR4, GATA3, APC, MYCN, CDH1, FOXA1, PTPN11, ANKRD11, NOTCH1, CD276, TP53, LATS1, PTPRS, TSC2, PIK3CA, SH2B3, ERBB3, PIK3R2
